Gene lists read by software from the paper's tables and supplementary files (Rummagene). Names were converted to human gene symbols, whatever the organism studied; row order is not kept.

Genes (1966): AASDHPPT, ABCA5, ABCB1, ABCD2, ABCD3, ABCE1, ABCF1, ABHD13, ABI2, ABRACL, ABRAXAS1, ABRAXAS2, ACAP2, ACSL1, ACSL3, ACTN2, ACTR2, ACTR3, ACTR6, ACVR1C, ACVR2A, ACVR2B, ADAM17, ADAM23, ADAMTS19, ADAMTS5, ADCY1, ADCYAP1, ADCYAP1R1, ADGRA2, ADGRB3, ADGRL2, ADGRL3, ADH5, ADPRM, ADSL, AEBP2, AFDN, AFF1, AFF2, AFF3, AFTPH, AGFG1, AGL, AGO2, AGO4, AGPS, AGTPBP1, AHCTF1, AHCYL1, AHI1, AHNAK, AHR, AIDA, AIMP1, AK4, AK6, AK9, AKAP10, AKNAD1, AKR1C3, AKT3, ALCAM, ALDH1L2, ALDH5A1, ALG6, ALG8, ALKBH8, ALPK2, AMD1, AMMECR1, AMMECR1L, AMN1, AMOT, AMPH, ANAPC1, ANGEL2, ANK3, ANKIB1, ANKRD40, ANKRD6, ANKS6, ANLN, ANO3, ANO5, ANOS1, ANP32E, ANXA2, ANXA5, AP1AR, AP3S2, APCDD1, APH1B, APPBP2, ARAP2, ARCN1, ARGLU1, ARHGAP19, ARHGAP20, ARHGAP24, ARHGAP28, ARHGAP31, ARHGAP32, ARHGEF12, ARHGEF28, ARID4A, ARID5B, ARL10, ARL15, ARL3, ARL4A, ARL5B, ARL6IP5, ARPC3, ARPIN-AP3S2, ARRDC4, ARSJ, ARSK, ASNSD1, ASPM, ASXL1, ATF7IP, ATG12, ATG4C, ATG5, ATM, ATP10D, ATP11B, ATP11C, ATP1A1, ATP1B1, ATP1B3, ATP2B1, ATP2B4, ATP5F1A, ATP5MC2, ATP5PO, ATP8A1, ATPAF1, ATPSCKMT, ATR, ATRNL1, ATXN10, ATXN7L3B, AURKA, AZI2, B3GALNT2, B3GLCT, B3GNT2, B3GNT5, BAALC, BAG2, BAG4, BATF3, BAZ1B, BBX, BCAT1, BCKDHB, BCL11A, BCL11B, BCL2, BCL6, BDNF, BEND4, BEND7, BHLHE40, BICC1, BICRAL, BKGD, BMAL2, BMI1, BMP2K, BMPR1B, BMPR2, BNC1, BNC2, BNIP2, BNIP3, BNIP3L, BOD1, BPNT1, BRIX1, BROX, BTBD1, BTBD3, BTG3, BTN2A2, BTN3A1, BTN3A2, BTN3A3, BZW2, C14orf119, C15orf40, C17orf75, C18orf54, C1GALT1, C1QBP, C1S, C1orf21, C1orf52, C2CD3, C2orf69, C3orf38, C3orf52, C4orf46, C5, C6orf120, C6orf89, C8orf88, C9orf153, C9orf40, CA12, CA8, CAB39, CAB39L, CABLES1, CACHD1, CACNB4, CACNG4, CACUL1, CACYBP, CALM2, CALU, CAMK2D, CAMK4, CAMKV, CAP1, CAPRIN2, CAPZA2, CARNMT1, CASP6, CASP7, CAST, CAVIN4, CBFB, CBLB, CBX3, CBX5, CC2D2A, CCBE1, CCDC126, CCDC167, CCDC169, CCDC47, CCDC50, CCDC80, CCDC85A, CCDC88A, CCDC90B, CCN3, CCNG1, CCNG2, CCNK, CCNY, CCSAP, CCSER2, CCT6A, CCT8, CD101, CD2AP, CD302, CD46, CD47, CD9, CDC123, CDC23, CDC25B, CDC27, CDC37L1, CDC40, CDC42BPA, CDC42SE2, CDCA7L, CDH10, CDH11, CDH7, CDH8, CDHR3, CDK14, CDK18, CDK2AP1, CDK6, CDK8, CDKN1A, CDS1, CDV3, CEBPG, CELF2, CENPH, CEP170, CEP44, CEP55, CEP85L, CERS6, CETN3, CFAP97, CFL2, CGGBP1, CGNL1, CHD1, CHEK2, CHL1, CHML, CHMP2B, CHN1, CHODL, CHORDC1, CHPT1, CHRM2, CHRM3, CHRNA9, CHSY1, CIBAR1, CILK1, CKS1B, CLASP2, CLCN3, CLIC4, CLIP4, CLK1, CLMN, CLPX, CMAS, CMIP, CNBP, CNN3, CNOT6, CNOT7, CNOT8, CNOT9, CNR1, CNRIP1, CNST, CNTN4, CNTN5, COA7, COASY, COIL, COL12A1, COL19A1, COL25A1, COL6A6, COMMD2, COMMD6, COMMD8, COPS2, COPS7A, COQ3, COQ5, CORO2A, COX10, COX15, COX20, CPE, CPEB2, CPEB4, CPOX, CPSF2, CPSF3, CPT1B, CPVL, CRABP2, CRACD, CRADD, CRB1, CREB5, CRLS1, CROT, CRY1, CRYBG3, CRYZ, CRYZL1, CSNK1A1, CSNK1G3, CSRNP3, CSRP2, CTBP2, CTHRC1, CTPS1, CUL3, CUTC, CWC22, CWC27, CXADR, CXCR4, CXXC4, CYB5R4, CYCS, CYRIA, CYRIB, DAAM2, DAB1, DACT1, DARS1, DARS2, DBF4, DCAF10, DCAF13, DCAF6, DCC, DCLK1, DCLRE1A, DCP1A, DCP2, DCUN1D4, DCX, DDAH1, DDHD2, DDR2, DDX18, DDX21, DDX3X, DDX50, DEGS1, DENND1B, DENND5A, DENND6A, DEPDC1, DESI2, DGKB, DGKG, DHFR2, DHX15, DHX32, DHX35, DHX36, DIAPH2, DIMT1, DIPK1A, DIPK2A, DIS3, DLC1, DLD, DLG1, DLGAP1, DLGAP5, DMD, DMRTA1, DMTF1, DMXL1, DNAJA1, DNAJA2, DNAJB4, DNAJB6, DNAJC13, DNAJC24, DNER, DNHD1, DNM1L, DOC2B, DOCK10, DOCK11, DOCK4, DOCK5, DOCK7, DPAGT1, DPH1, DPH5, DPY19L1, DPY19L4, DPYD, DPYSL3, DRAM2, DSE, DSEL, DTD2, DUSP12, DUSP16, DYNLT2B, DYNLT3, DYRK2, DZIP3, E2F5, EBAG9, EBF2, EBPL, ECPAS, ECT2, EEF1E1, EFNB2, EFR3A, EGFR, EGLN1, EID1, EID2, EIF1, EIF1AX, EIF1B, EIF2A, EIF2B5, EIF2S1, EIF2S2, EIF3E, EIF3F, EIF3H, EIF3J, EIF3L, EIF3M, EIF4A1, EIF4A2, EIF4B, EIF4E, EIF4E2, EIF4G2, EIF4G3, EIF5A2, ELAPOR2, ELAVL1, ELAVL2, ELAVL4, ELF1, ELF4, ELK3, ELMOD2, ELOVL2, ELP2, ELP3, ELP4, EMC2, EMILIN2, EML1, EML4, ENC1, ENO3, ENOPH1, ENOX1, ENOX2, EPB41L3, EPB41L4A, EPHA4, EPHA5, EPHA6, EPS15, EPS8, ERBB4, ERBIN, ERLIN2, ERO1A, ESD, ESF1, ESR2, ESRRG, ETFDH, ETV1, EXOSC8, EXPH5, EXTL2, EYA3, EYA4, FAABTP, FAF2, FAM107B, FAM114A2, FAM124A, FAM131B, FAM133B, FAM13A, FAM149A, FAM163A, FAM171A1, FAM171B, FAM204A, FAM76A, FAM78B, FAM89A, FANCI, FANCL, FAT1, FAT3, FAT4, FBXL5, FBXO30, FBXO36, FBXO45, FBXO9, FBXW11, FBXW8, FCHO2, FERMT2, FEZ2, FGF10, FGF11, FGF5, FGFBP3, FHIP1A, FHIP2A, FHL1, FKBP4, FLRT2, FMN1, FMR1, FN1, FNDC3A, FNDC3B, FOCAD, FOXJ3, FOXN2, FOXN3, FOXO1, FRA10AC1, FRMD4B, FRRS1, FRY, FSD1L, FST, FSTL1, FSTL5, FUNDC2, FXR1, FZD8, G2E3, GAB1, GAB2, GABPB1, GABRA1, GABRA2, GABRA3, GABRA5, GABRB2, GABRB3, GAD1, GALNT5, GALNT7, GAR1, GAREM2, GART, GAS2L3, GATM, GCFC2, GCLC, GCLM, GDF7, GDNF, GDPD1, GEM, GET1, GGH, GGPS1, GIN1, GJA1, GKAP1, GLIS3, GLRB, GLS, GMEB1, GNA13, GNAI1, GNAQ, GNB1, GNE, GNG2, GNL3, GNPAT, GNPDA2, GNPNAT1, GNPTAB, GOLIM4, GOLM2, GOLPH3, GOPC, GOT2, GPBP1, GPC4, GPD2, GPM6A, GPM6B, GPN1, GPR12, GPR137C, GPR161, GPR180, GPR26, GPR37, GPSM2, GRB14, GRIA2, GRIK2, GRIN3A, GRIP1, GRK3, GRSF1, GSDMB, GSTA4, GTF2A1, GTF2H2, GTF3A, GTPBP10, GUCA1B, GUCY1A1, GUCY1A2, GUCY1B1, GUF1, H1-0, H2AC21, H2AZ1, HACD1, HADHA, HAND2, HBP1, HCN1, HDAC2, HDAC9, HDDC2, HDGF, HEATR1, HECA, HEG1, HERC4, HEXB, HHIP, HIBADH, HIPK3, HIVEP2, HLF, HLTF, HMCN1, HMGB1, HMGN3, HMGN4, HMX3, HNMT, HNRNPA2B1, HNRNPAB, HNRNPH3, HNRNPK, HOXD10, HOXD11, HOXD13, HOXD8, HPF1, HS3ST3A1, HS3ST3B1, HS3ST5, HS6ST3, HSD17B7, HSDL2, HSF2, HSPA14, HSPA4L, HSPA9, HSPD1, HSPH1, HTATSF1, IAH1, IARS1, IARS2, IDI1, IFI44, IFI44L, IFNAR1, IFRD1, IFTAP, IGF1R, IGF2BP2, IGSF10, IKZF1, IKZF5, IL12A, IL17RD, IMPDH2, ING1, INSIG1, INSIG2, INTS8, IPO8, IQGAP2, IREB2, ITGA4, ITGA6, ITGAV, ITGB1, ITGB3BP, ITPKB, ITPR2, ITSN2, IVNS1ABP, IWS1, JAG1, JAM2, JAZF1, JPH1, KAT2B, KBTBD11, KCMF1, KCNH1, KCNJ3, KCNK2, KCNQ3, KCNQ5, KCTD12, KCTD20, KCTD3, KCTD9, KDELR2, KDM1A, KDM7A, KHDRBS3, KIAA0319L, KICS2, KIF13A, KIF16B, KIF20A, KIF23, KIF26B, KIF27, KIF2A, KIF5B, KIRREL1, KIT, KITLG, KLC2, KLF12, KLF6, KLF9, KLHDC10, KLHDC2, KLHDC3, KLHL11, KLHL12, KLHL23, KLHL24, KLHL5, KLHL8, KLRG1, KNSTRN, KPNA1, KPNA5, KPNB1, KRAS, KYAT3, L3MBTL3, L3MBTL4, LACTB, LAMC1, LANCL3, LARGE2, LARS1, LARS2, LATS1, LBR, LCA5, LCORL, LDB2, LDHA, LDHB, LDLRAD4, LEO1, LEPR, LEPROTL1, LGALSL, LGI2, LGR4, LGR5, LHFPL2, LHFPL6, LHX4, LHX8, LHX9, LIG4, LIMA1, LIN28B, LIN7A, LIN7C, LIPG, LMBR1, LMBRD2, LMO3, LNPEP, LONRF1, LPAR3, LPCAT2, LPIN1, LPL, LRATD1, LRATD2, LRCH2, LRIG1, LRIG3, LRP1B, LRRC1, LRRC3B, LRRC42, LRRC8B, LRRK2, LRRN1, LSG1, LSM14A, LSMEM1, LTA4H, LTAP1, LTBP1, LYPLA1, LYRM1, LZIC, MAD2L1, MAGI3, MAK16, MAL2, MAML3, MAN2A1, MAOA, MAP1B, MAP2, MAP3K1, MAP3K20, MAP3K21, MAP3K7, MAP4K5, MAPK10, MAPK6, MAPK8, MAPRE1, MARCHF1, MARCKS, MARF1, MARK3, MBNL2, MBOAT2, MBTPS2, MCC, MCUR1, MDGA1, MDGA2, MDH1, MDH2, MDM4, ME1, ME2, MECOM, MED12L, MEIS2, MELK, METAP1, METAP1D, METAP2, METTL4, METTL5, METTL8, METTL9, MFAP3L, MFF, MFN1, MGLL, MGST1, MIB1, MICU2, MIER1, MIMS1, MIX23, MKKS, MLF2, MLH3, MLLT3, MMADHC, MMS19, MMS22L, MOB4, MORF4L1, MORF4L2, MOXD1, MPPED2, MPZL1, MRAP2, MRGBP, MRPL1, MRPL19, MRPL24, MRPL35, MRPL39, MRPL42, MRPL45, MRPL47, MRPL48, MRPL50, MRPL58, MRPS10, MRPS15, MRPS18B, MRPS23, MRPS27, MRPS6, MRRF, MSANTD3-TMEFF1, MSANTD4, MSMO1, MSRB2, MTA3, MTAP, MTDH, MTERF3, MTPAP, MTSS1, MTUS1, MTX2, MTX3, MXI1, MXRA7, MYB, MYEF2, MYH10, MYLIP, MYO5B, MYOCD, MYRIP, MZT1, N4BP2L2, NAA15, NAA16, NAA20, NAA25, NAB1, NACA, NAF1, NANP, NARS1, NARS2, NAV1, NBEA, NCAM2, NCBP2, NCK1, NCKAP1, NCKAP5, NCOR1, NCR3LG1, NDC1, NDNF, NDRG3, NDRG4, NDUFA5, NDUFAF2, NDUFAF4, NDUFAF5, NDUFB5, NDUFS1, NDUFS2, NDUFS4, NDUFV2, NEDD1, NEDD4, NEDD4L, NEGR1, NEK3, NEK6, NEK7, NELL1, NET1, NETO1, NFIA, NFIB, NFKB1, NFYA, NGF, NGFR, NGLY1, NHLH2, NHSL3, NIPA2, NIPSNAP1, NIPSNAP2, NIPSNAP3A, NIPSNAP3B, NKAP, NLGN1, NLN, NME1-NME2, NME2, NMNAT3, NOPCHAP1, NPIPB4, NPM1, NPR3, NPTN, NPTX1, NPY1R, NR2C2, NR2F2, NR3C1, NRAS, NRCAM, NRDC, NRG1, NRG3, NRP1, NRP2, NRSN1, NRXN1, NSA2, NSD1, NSG2, NSL1, NSRP1, NSUN2, NSUN3, NT5C3A, NT5DC3, NTAN1, NTAQ1, NTPCR, NTRK2, NTRK3, NUCKS1, NUDCD1, NUDCD2, NUDT15, NUP205, NUP35, NUP37, NUP54, NUS1, NXPE3, NXPH2, OARD1, OAZ2, OCIAD1, ODF2L, OGFRL1, OLFM1, OPA1, OPN3, OPRD1, ORC2, OSBPL10, OSBPL1A, OSGEPL1, OTUD4, OTULIN, P2RY1, P4HA1, PAFAH1B1, PAFAH1B2, PAICS, PAIP2, PAK1, PAK1IP1, PAK2, PALLD, PALM2AKAP2, PALMD, PAM, PANK3, PAPOLA, PAPSS1, PAPSS2, PAQR5, PARD3, PARL, PARM1, PARP8, PARPBP, PAXIP1, PBX1, PBX3, PCCB, PCDH10, PCDH11X, PCDH18, PCDH19, PCDH7, PCID2, PCNP, PCNX1, PDCD10, PDCD4, PDE10A, PDE1C, PDE3A, PDE3B, PDGFC, PDGFRA, PDHA1, PDHB, PDHX, PDK1, PDLIM1, PDLIM3, PDS5A, PEAK1, PEX13, PEX2, PFDN4, PGAP1, PGCKA1, PGK1, PGRMC2, PHACTR2, PHF10, PHF21A, PHIP, PHLPP1, PI4K2B, PICALM, PID1, PIGF, PIGW, PIK3AP1, PIK3CA, PIK3CB, PIP4P2, PIR, PITPNB, PKIA, PKNOX2, PLAAT1, PLAGL1, PLAGL2, PLCB4, PLD5, PLD6, PLEKHA5, PLEKHG1, PLK2, PLOD2, PLPPR1, PLPPR5, PLS1, PLS3, PLSCR4, PLSCR5, PLXDC2, PLXND1, PM20D2, PMP22, PMPCB, PMS1, PNPLA8, PNPT1, PNRC2, POLG2, POLI, POLR2B, POLR3G, POU2F2, POU4F1, POU4F2, PPA1, PPARA, PPAT, PPEF1, PPIA, PPIC, PPID, PPIE, PPIL6, PPM1A, PPM1B, PPM1E, PPP1CC, PPP1R17, PPP1R21, PPP2CA, PPP2R2A, PPP2R3C, PPP2R5A, PPP2R5C, PPP3CB, PPP3R1, PPP4R2, PPP4R3A, PPP4R3B, PPP6C, PPP6R3, PRDM5, PRDM6, PRDX3, PRDX4, PRELID3B, PREX2, PRIM1, PRKAA2, PRKAR1A, PRKAR2B, PRKCA, PRKCE, PRKCH, PRKD3, PRKG1, PRKG2, PRMT3, PROS1, PROSER1, PRR14L, PRR16, PRR3, PRRG1, PRRX1, PRSS35, PRXL2A, PSD3, PSMA1, PSMA2, PSMA3, PSMB6, PTAR1, PTBP3, PTCD2, PTCD3, PTCHD1, PTCHD4, PTDSS1, PTGER3, PTGES3, PTGFRN, PTGR3, PTP4A1, PTP4A2, PTPDC1, PTPN12, PTPN13, PTPN14, PTPN3, PTPN9, PTPRD, PTPRG, PTPRK, PURG, PUS7, PWP1, PYURF, QRSL1, QTMAN, RAB11A, RAB11FIP2, RAB1A, RAB29, RAB2A, RAB31, RAB3IP, RAB4A, RAB5A, RAB5IF, RAB6A, RAB6B, RABEP1, RAC1, RAD17, RAD50, RAF1, RALYL, RAN, RAP2A, RAP2C, RAPGEF2, RAPGEF4, RAPGEF5, RAPGEF6, RARB, RASA2, RASEF, RASGRF2, RASGRP1, RASL10B, RASSF3, RASSF8, RAVER2, RB1, RBM20, RBM6, RBMS3, RBPJ, RCL1, RCN1, RDH10, RDH11, RDH14, RELN, RERG, REST, RETREG1, REV1, RFESD, RFK, RGMB, RGS17, RGS20, RHEB, RHOA, RHOB, RHOBTB3, RHOQ, RHOT1, RHOU, RICTOR, RIDA, RIOX2, RLF, RLIG1, RMDN1, RMND5A, RMP64, RNF11, RNF125, RNF13, RNF130, RNF14, RNF150, RNF152, RNF170, RNF182, RNF19A, RNF2, RNF217, ROBO1, ROCK1, ROR1, RPL21, RPL41, RPL7, RPL7L1, RPRD1A, RPS12, RPS13, RPS15A, RPS23, RPS27A, RPS27L, RPS6KA3, RPS6KA6, RRAGA, RRAGC, RRM2B, RRN3, RRP15, RSAD1, RSBN1L, RSL24D1, RSRC2, RTN4IP1, RUMY2, RUMY3, RUMY4, RWDD2A, RWDD4, RYBP, RYR3, S1PR1, S1PR3, SACS, SALL1, SAMD3, SAMTOR, SAP30, SAR1A, SAR1B, SATB2, SAV1, SAYSD1, SBNO1, SC5D, SCAI, SCAMP1, SCARB2, SCFD1, SCML1, SCML2, SCN9A, SCO1, SCOC, SCRG1, SCRN1, SCYL3, SDC2, SDCBP, SDHAF4, SECISBP2, SEH1L, SELENOF, SELENOT, SEMA3A, SEMA3C, SEMA3D, SEMA5A, SEMA6A, SEMA6D, SENP6, SENP7, SERF2, SERP1, SERPINI1, SERTAD4, SESN3, SESTD1, SET, SETD5, SFRP1, SFT2D2, SFXN4, SGCB, SGCD, SGO2, SH3BGRL2, SH3BP5, SH3D19, SH3GLB1, SH3KBP1, SH3RF2, SHISA2, SHLD2, SHOX2, SIM1, SINHCAF, SIX1, SIX4, SLAIN1, SLAIN2, SLC11A2, SLC12A6, SLC15A4, SLC16A7, SLC17A5, SLC18B1, SLC19A2, SLC19A3, SLC1A2, SLC1A3, SLC20A1, SLC24A2, SLC25A12, SLC25A15, SLC25A3, SLC25A33, SLC25A40, SLC27A2, SLC29A2, SLC2A13, SLC30A9, SLC35A5, SLC35B3, SLC35E3, SLC35F1, SLC36A4, SLC38A2, SLC39A1, SLC39A10, SLC39A14, SLC39A8, SLC44A1, SLC44A5, SLC4A7, SLC5A3, SLC6A15, SLC6A6, SLC71A1, SLC7A11, SLC7A14, SLC7A2, SLC8A1, SLCO5A1, SLIT2, SLITRK1, SLITRK3, SLITRK4, SLITRK5, SLK, SLTM, SMAD4, SMAD9, SMAP1, SMARCA1, SMARCAL1, SMG1, SMIM14, SMIM15, SMIM30, SMPDL3A, SNAPC1, SNAPC3, SNCA, SNCAIP, SNRNP27, SNRNP40, SNRPE, SNTB1, SNUPN, SNX13, SNX14, SNX16, SNX18, SNX2, SNX25, SNX4, SNX5, SNX6, SNX7, SORCS3, SOX2, SOX9, SP8, SPART, SPG11, SPIN1, SPOCK3, SPOPL, SPPL2A, SPRY1, SQLE, SRGAP1, SRI, SRL, SRP9, SRR, SRSF1, SSB, SSPN, SSR3, SSX2IP, ST3GAL6, ST8SIA3, ST8SIA4, STAG2, STAMBPL1, STARD13, STARD4, STAU2, STEAP3, STEEP1, STK17A, STK17B, STK26, STK39, STON1, STON1-GTF2A1L, STON2, STOX1, STT3B, STX16, STX2, STX7, STX8, STXBP5, SUDS3, SULF1, SULF2, SULT1C4, SUMF2, SUMO1, SUMO2, SUMO3, SURF1, SUZ12, SVEP1, SVIP, SWT1, SYNE1, SYNPO2, SYPL1, SYT1, SYT14, SYT16, SYT2, SYT4, SYTL2, TAB2, TAB3, TAF1B, TAF1D, TAF5, TAF5L, TAF9B, TAFA2, TAFA4, TANC1, TANK, TAPT1, TARDBP, TARS1, TAS2R4, TASOR, TATDN1, TBC1D1, TBC1D15, TBC1D4, TBC1D5, TBCA, TBCE, TBCEL, TBK1, TBL1X, TBL1XR1, TBPL1, TCAIM, TCEA1, TCERG1, TCF12, TCF20, TCF4, TCF7L1, TCP1, TCP11L1, TDG, TEAD1, TENM1, TENM2, TENM3, TENT5A, TEX15, TFDP1, TFDP2, TGFBR2, TGFBR3, TGIF2-RAB5IF, THAP5, THOC1, THOC7, THRB, THSD7A, THUMPD2, TIAL1, TIAM2, TIMM17A, TIMM9, TIPARP, TIPIN, TIPRL, TLCD4, TLL1, TM9SF3, TMCC1, TMCC3, TMED3, TMED5, TMED7, TMED8, TMEFF1, TMEM106C, TMEM117, TMEM123, TMEM126A, TMEM126B, TMEM131, TMEM158, TMEM167B, TMEM168, TMEM169, TMEM170B, TMEM192, TMEM200A, TMEM209, TMEM255A, TMEM263, TMEM269, TMEM41B, TMEM59, TMEM64, TMEM65, TMEM68, TMEM69, TMEM70, TMEM74, TMOD3, TMPO, TMT1A, TMTC1, TMTC2, TMX1, TMX4, TNFAIP8, TNFRSF11A, TNIK, TNPO1, TOMM20, TOMM7, TOMM70, TOP2B, TOP6BL, TOX, TOX3, TPBG, TRA2A, TRABD2A, TRAF6, TRAK1, TRAM1, TRAM1L1, TRAPPC3, TRAPPC8, TRDMT1, TRHDE, TRIM13, TRIM2, TRIM67, TRIO, TRIQK, TRMT10A, TRMT10B, TRMT9B, TRNAU1AP, TRPC3, TRPM7, TRPS1, TSC22D2, TSEN15, TSHZ1, TSHZ2, TSLIG1, TSNAX, TSPAN12, TSPAN18, TSR1, TTBK2, TTC21B, TTC33, TTC8, TTL, TUSC3, TUT4, TVP23B, TXNL4A, TYW3, U2SURP, UBA2, UBA3, UBA6, UBE2D2, UBE2D3, UBE2E1, UBE2E2, UBE2E3, UBE2G1, UBE2K, UBE2Q1, UBE2Q2, UBE2R2, UBE2V2, UBE2Z, UBE3A, UBE3D, UBR1, UBXN7, UCHL5, UGCG, UGT8, UHRF2, UIMC1, UMAD1, UNC5C, UNC5D, UNC80, UPF3A, UQCC2, UQCRFS1, USO1, USP1, USP15, USP16, USP24, USP25, USP28, USP32, USP34, USP38, USP40, USP45, USP46, USP47, USP6NL, USP9X, USPL1, UTP11, UTP18, UTP20, UTRN, VAPA, VAT1, VAV3, VBP1, VCAN, VCF1, VDAC1, VDAC2, VDAC3, VEZT, VGLL3, VIM, VLDLR, VOPP1, VPS13A, VPS54, VWA8, WAC, WASHC4, WASL, WDFY2, WDFY3, WDR26, WDR27, WDR3, WDR36, WDR43, WDR45B, WDR48, WDSUB1, WNT10B, WNT5A, WSB1, WTAP, WWC2, WWC3, XKR7, XPO1, XPO4, XPO7, YAP1, YARS1, YES1, YOD1, YPEL5, YRDC, YWHAH, YWHAZ, YY1, ZBED11, ZBED6, ZBTB2, ZBTB26, ZBTB41, ZBTB44, ZBTB5, ZC3H10, ZC3H11A, ZC3H15, ZC3H6, ZC3H7A, ZCCHC2, ZCCHC4, ZCCHC8, ZCRB1, ZDBF2, ZDHHC17, ZDHHC21, ZDHHC22, ZDHHC5, ZEB2, ZFAND5, ZFHX4, ZFP36L2, ZFP62, ZFP90, ZFP91, ZFPM2, ZFYVE16, ZHX1, ZMPSTE24, ZMYM1, ZNF133, ZNF138, ZNF143, ZNF146, ZNF22, ZNF25, ZNF277, ZNF280D, ZNF354A, ZNF385D, ZNF397, ZNF438, ZNF521, ZNF618, ZNF639, ZNF655, ZNF664, ZNF714, ZNF92, ZRANB1, ZSWIM7, ZWILCH
Column: 41467_2023_38747_MOESM10_ESM.xlsx-cARID1A_KD_genes_down-gene_name
Caption: dissect its mechanism of action. An established circRNA mode of action is via RBP interactions**8**  Supplementary Data 8

Paper: PMC10319804 (part 3 of 6)
